Gene lists read by software from the paper's tables and supplementary files (Rummagene). Names were converted to human gene symbols, whatever the organism studied; row order is not kept.

Genes (241): ABL1, AKT1, AKT2, ALK, APC, AR, ARID1A, ARID2, ASXL1, ATM, ATR, ATRX, AURKB, AXIN1, BACH1, BCL7A, BCOR, BCORL1, BRAF, BRCA1, BRCA2, BRD4, BRIP1, CAD, CBFB, CBL, CCND2, CCND3, CCT6B, CD36, CDC73, CDK4, CDK6, CDK8, CDKN2A, CDKN2B, CEBPA, CHD2, CHEK2, CHUK, CIC, CIITA, CILK1, CPS1, CREBBP, CRKL, CRLF2, CSF1R, CSF3R, CTCF, CTNNB1, CUX1, CXCR4, DDR2, DDX3X, DIS3, DNMT3A, DOT1L, EED, EGFR, EMSY, EP300, EPHA5, EPHA7, EPHB1, ERBB2, ERG, ESR1, ETV6, EWSR1, EZH2, FANCA, FANCC, FANCM, FAS, FAT3, FBXW7, FGF6, FGF7, FGFR1, FLCN, FLT1, FLT3, FOXO1, FOXO3, FOXP1, FUS, GATA1, GATA2, GLIS2, GNA13, GNAS, GRIN2A, GSK3B, H1-3, H2AC17, H2BC12, H3C2, HGF, HLA-A, HOXA9, IDH1, IDH2, IGF1R, IGH, IGK, IKZF1, IL7R, JAK1, JAK2, JAK3, JARID2, KAT6A, KDM5A, KDM5C, KDM6A, KDR, KEAP1, KIT, KLHL6, KMT2A, KMT2D, KRAS, LMO1, LRP1B, LRRK2, LTK, MAP3K14, MAP3K6, MAP3K7, MDM2, MDM4, MECOM, MED12, MEF2C, MEN1, MET, MITF, MLH1, MLLT10, MPL, MRTFA, MSH3, MSH6, MTOR, MUTYH, MYB, MYC, MYCN, MYH11, NCOR1, NCOR2, NF1, NF2, NOD1, NOTCH1, NOTCH2, NOTCH3, NOTCH4, NPM1, NRAS, NSD1, NSD2, NTRK2, NUP214, NUP98, PAK5, PALB2, PARP4, PASK, PAX5, PBRM1, PC, PCLO, PDCD11, PDGFRB, PHF6, PICALM, PIK3CA, PIK3CG, PIK3R1, PIM1, PLCG2, PMS2, POT1, PRDM1, PRKAR1A, PTCH1, PTEN, PTPN11, PTPN2, PTPN6, PTPRO, RAD21, RAD50, RAD51, RAF1, RARA, RB1, RELN, RET, RNF213, ROS1, RUNX1, SDHC, SETBP1, SETD2, SF3B1, SH2B3, SMAD2, SMAD4, SMARCB1, SOCS2, SPEN, SRC, SRSF2, STAG2, STK11, SUZ12, TAF1, TBL1XR1, TBX3, TCF3, TCL1A, TET2, TLL2, TP53, TP63, TRAF5, TRRAP, TSC2, TUSC3, TYK2, U2AF1, VHL, WT1, XPO1, YY1AP1, ZMYM3, ZNF703, ZRSR2
Column: oncotarget-09-26417-s005.xlsx-genomics-Gene
Caption: ≥1 variant detected and in the adult cohort, 737 (98%) had ≥1 variant detected (**Supplementary Table 3**)

Genes (141): ACSL6, ACTN1, ADCY9, AFDN, AFF1, AK4, ALKBH5, ANLN, ARAP1, ARFGEF2, ARHGAP26, ARID1A, ARID4B, AUTS2, BCL11B, BCR, BORCS5, BRWD3, BSG, BYSL, CAVIN2, CBFA2T3, CBFB, CBL, CD109, CDK6, CDKN2A, CDKN2B, CLASRP, COPS3, CREBBP, DDX10, DDX3X, DDX3Y, DEK, DGKD, DNAH2, DNAJC1, DNMT3B, EDF1, EIF2AK1, ELAVL3, ELL, EP300, EP400, EPB41, ERG, ETV6, FAM228B, FCHSD2, FLT3, FOXJ2, FOXO1, FUS, G3BP1, GATA2, GMDS, GNB1, HBB, HECW1, HNRNPH1, HOOK3, IL21R, IL34, KAT6A, KAT6B, KCNE1, KDM5A, KDM6A, KIAA0825, KMT2A, LEUTX, MAP3K13, MECOM, MED14, METTL21A, MLF1, MLLT1, MLLT3, MLLT6, MN1, MYC, MYH11, NCOA2, NDUFS6, NF1, NOL4L, NRIP1, NUP98, OAZ1, OTOA, P2RY8, PHF6, PICALM, PIK3CA, PML, PMM2, PPT1, PRDM15, PRDM16, PRRX2, PTEN, PTMA, QTGAL, RAD51B, RARA, RASGEF1B, RBM15, RFTN1, RIOK2, RPN1, RTL9, RUNX1, RUNX1T1, SET, SLC24A3, SLC26A11, SLC6A4, SMAD4, SMARCAD1, SRR, STAG2, STK3, SYCP3, SYTL2, TADA2A, TADA2B, TAF3, TBCEL, TBL1XR1, TCF25, TDRD3, TM9SF3, TPD52L2, TRIM24, USP42, WT1, XRN1, ZFAT, ZNF384, ZNF521
Column: oncotarget-09-26417-s005.xlsx-genomics-Rearr_Other_Gene
Caption: ≥1 variant detected and in the adult cohort, 737 (98%) had ≥1 variant detected (**Supplementary Table 3**)

Genes (28): ABI1, ABL1, ARID1A, BCL3, CDX2, CIC, CREB3L2, EIF4A2, EML4, FEV, FGFR3, GMPS, HOXA11, IL21R, JAK2, LYL1, MAFB, MN1, NCOA2, NUTM2A, PDGFB, PIM1, RABEP1, SEC31A, SS18, TEC, TPM3, ZBTB16
Column: oncotarget-09-26417-s003.docx-0-CCND1
Caption: unique on-target pairs for RNA (265 genes) on the F1H platform (Supplementary Table 1A, **1B**)

Genes (28): ACSL6, ASXL1, ATF1, BCL9, CEP43, CHIC2, CREBBP, CSF1, EPOR, ETS1, FLI1, FUS, GPHN, HOXA13, IL3, MAF, MNX1, NDRG1, NOTCH1, NPM1, OMD, PER1, PLAG1, RALGDS, SSX1, TET1, TPM4, ZMYM2
Column: oncotarget-09-26417-s003.docx-0-KMT2A_MLL
Caption: unique on-target pairs for RNA (265 genes) on the F1H platform (Supplementary Table 1A, **1B**)

Genes (28): AFF1, BCL7A, BRAF, BTG1, CHN1, CRLF2, DDIT3, EPS15, FGFR2, FOXO1, HERPUD1, HOXA3, IKZF1, ITK, MALT1, MECOM, MSI2, NF2, NSD1, P2RY8, PHF1, PML, PPP1CB, RAP1GDS1, SSX2, TFE3, TRIM24, ZNF384
Column: oncotarget-09-26417-s003.docx-0-WHSC1_MMSET_or_NSD2
Caption: unique on-target pairs for RNA (265 genes) on the F1H platform (Supplementary Table 1A, **1B**)

Genes (27): AFF4, BCOR, CAMTA1, CLP1, DDX10, EP300, ERBB2, FGFR1, FNBP1, HEY1, HOXA9, HOXC11, IGK, IGL, JAK3, KDSR, MSN, NFKB2, PAFAH1B2, PICALM, POU2AF1, RBM15, ROS1, SSX4, TFG, TRIP11, ZNF521
Column: oncotarget-09-26417-s003.docx-0-BCL2
Caption: unique on-target pairs for RNA (265 genes) on the F1H platform (Supplementary Table 1A, **1B**)

Genes (26): ARHGEF12, CARS1, CBFB, CIITA, CLTC, DDX6, ETV1, FOXO3, HIP1, HOXC13, IRF4, JAZF1, KIF5B, MLF1, MUC1, NIN, PAX3, PBX1, PRDM16, RAF1, RET, RNF213, SET, TAL1, TFPT, TTL
Column: oncotarget-09-26417-s003.docx-0-IGH
Caption: unique on-target pairs for RNA (265 genes) on the F1H platform (Supplementary Table 1A, **1B**)

Genes (26): ABL2, ARNT, BCR, CBFA2T3, CDK6, CLTCL1, DEK, ETV4, FOXO4, FOXP1, H4C9, HOXD11, JAK1, LASP1, MYB, NR4A3, NUP98, PAX7, PRDM1, PRRX1, RHOH, RPL22, SH3GL1, SYK, TLX1, TYK2
Column: oncotarget-09-26417-s003.docx-0-BCL6
Caption: unique on-target pairs for RNA (265 genes) on the F1H platform (Supplementary Table 1A, **1B**)

Genes (25): ATG5, BCL10, CBL, CCND3, CTNNB1, ELF4, ETV5, FSTL3, HLF, HOXD13, LCP1, LPP, MLLT3, MYH11, MYH9, NTRK2, NUP214, PCM1, PSIP1, RPN1, SLC1A2, STAT6, TAF15, TLX3, USP6
Column: oncotarget-09-26417-s003.docx-0-MYC
Caption: unique on-target pairs for RNA (265 genes) on the F1H platform (Supplementary Table 1A, **1B**)

Genes (25): ATIC, BCL11A, CCND2, COL1A1, DUSP22, ELL, ERG, FCGR2B, GAS7, HMGA1, HSP90AA1, LMO1, MRTFA, NACA, NF1, NSD3, NTRK3, PAX5, PCSK7, PDGFRA, PTCH1, TAL2, TBL1XR1, TFRC, TNFRSF11A
Column: oncotarget-09-26417-s003.docx-0-ETV6
Caption: unique on-target pairs for RNA (265 genes) on the F1H platform (Supplementary Table 1A, **1B**)

Genes (25): ALK, BCL11B, BIRC3, CREB3L1, EGFR, ELN, EWSR1, FCRL4, GLI1, HMGA2, HSP90AB1, LMO2, MLLT6, NTRK1, NUMA1, PDE4DIP, PDGFRB, PTK7, RARA, RUNX2, SRSF3, TMPRSS2, TOP1, TP63, YPEL5
Column: oncotarget-09-26417-s003.docx-0-RUNX1
Caption: unique on-target pairs for RNA (265 genes) on the F1H platform (Supplementary Table 1A, **1B**)

Genes (48): ABL1, ACTB, ALK, BAP1, BCL2, BCL6, BCR, CCND1, DAXX, DUSP2, ETV6, FANCL, FAS, HDAC1, HSP90AA1, IL7R, JARID2, LRP1B, MAP3K1, MCL1, MEF2B, MEN1, MSH2, MSH3, MTOR, NOTCH1, NOTCH2, NSD2, PAG1, PBRM1, PC, POT1, RICTOR, RNF43, SDHA, SDHC, SMAD4, SOCS1, SOCS2, SPEN, STAT4, STAT5B, STAT6, TLL2, TP53, XBP1, YY1AP1, ZMYM3
Column: oncotarget-09-26417-s002.docx-0-Exons
Caption: > 3 million unique on-target pairs for RNA (265 genes) on the F1H platform (**Supplementary Table 1A**)

Genes (47): APH1A, ARID1A, AXIN1, BCL2L2, BRAF, CAD, CCND1, CDC73, CHD2, CKS1B, CREBBP, CRKL, CRLF2, DDR2, DUSP9, EED, EGFR, FAF1, FGF23, FGFR1, FGFR3, FLCN, FLT4, FLYWCH1, GATA2, H1-3, H2BC12, HDAC7, INPP4B, IRF1, IRF4, JUN, MAP2K2, MKI67, NF1, NF2, NRAS, PAK3, PALB2, PDCD11, PRSS8, PTEN, SOX2, SUZ12, TBL1XR1, TUSC3, WT1
Column: oncotarget-09-26417-s002.docx-0-Exons_1
Caption: > 3 million unique on-target pairs for RNA (265 genes) on the F1H platform (**Supplementary Table 1A**)

Genes (49): AKT1, AKT2, AKT3, ALK, ASMTL, ATRX, BCL10, BCL2, BCOR, BLM, BRD4, CBL, CCNE1, CD274, CDKN1B, CTNNA1, EBF1, EP300, EPOR, ERBB4, ETV1, ETV4, ETV5, FANCE, FOXL2, FOXO1, IDH2, IKZF2, JAK1, KDM2B, KDR, KIT, KRAS, LEF1, MAF, MAFB, MALT1, MAP2K4, NUP93, PCBP1, PRDM1, PTPN2, RAD50, SGK1, SMARCA1, SPOP, STAG2, TCL1A, VHL
Column: oncotarget-09-26417-s002.docx-0-Exons_2
Caption: > 3 million unique on-target pairs for RNA (265 genes) on the F1H platform (**Supplementary Table 1A**)

Genes (46): APC, ARHGAP26, ASXL1, AXL, B2M, BCL11B, BIRC3, BRCA2, CD79B, CDH1, CHEK2, CIC, CTNNB1, ECT2L, EMSY, ETS1, ETV6, EWSR1, FBXO31, FGFR2, FRS2, GATA3, IGH, KDM5A, MAPK1, MDM2, MEF2C, MIB1, MYD88, NKX2-1, NTRK1, PIM1, PRKAR1A, PRKDC, PTPN6, RET, RHOA, SF3B1, SMARCB1, SMC1A, SRC, SRSF2, STAT5A, TGFBR2, TSC1, TSC2
Column: oncotarget-09-26417-s002.docx-0-Exons_3
Caption: > 3 million unique on-target pairs for RNA (265 genes) on the F1H platform (**Supplementary Table 1A**)

Genes (47): ATM, AURKB, BRIP1, BRSK1, BTK, CARD11, CD58, CDK12, CDK6, CDKN2B, CSF3R, ELP2, ERBB3, ERG, FGF14, FGF3, GADD45B, GATA1, GNAS, H2AC16, H2BC11, IGK, IGL, JAK1, KDM5C, KEAP1, KLHL6, MAP3K7, MITF, NPM1, NTRK2, NUP98, PASK, PDCD1LG2, PHF6, PPP2R1A, RAF1, RASGEF1A, ROS1, RPTOR, S1PR2, SOCS3, STK11, TCF3, TET2, TRAF2, U2AF1
Column: oncotarget-09-26417-s002.docx-0-Exons_4
Caption: > 3 million unique on-target pairs for RNA (265 genes) on the F1H platform (**Supplementary Table 1A**)

Genes (47): AR, ARAF, ARFRP1, ARID2, ATR, BCORL1, BTLA, CCND3, CDC50A, CEBPA, CPS1, CXCR4, DNMT3A, DTX1, EPHA3, EXOSC6, EZH2, FANCC, FGF6, FGFR2, GNA11, H2AC6, IKBKE, IKZF3, JAK2, KDM4C, LRRK2, MAGED1, MAP2K1, MDM4, MLH1, MRE11, MYC, NFE2L2, NTRK3, PDCD1, PIK3R2, PLCG2, RB1, RELN, SDHD, SMARCA4, SUFU, TAF1, TNFRSF17, TRAF3, ZRSR2
Column: oncotarget-09-26417-s002.docx-0-Exons_5
Caption: > 3 million unique on-target pairs for RNA (265 genes) on the F1H platform (**Supplementary Table 1A**)

Genes (48): ADGRA2, AURKA, BCL7A, BRAF, BTG2, CD22, CD70, CD79A, CDKN2A, CILK1, EPHA7, EPHB1, FANCD2, FGF4, FLT1, FOXO3, GNA12, GNAQ, GTSE1, H3C2, HDAC4, HGF, HNF1A, ID3, IGF1R, INHBA, JAK3, MAP3K14, MPL, MYCN, MYO18A, NTRK1, PDGFRA, PDGFRB, PIK3R1, PTPN11, RARA, SDHB, SERP2, SETBP1, STAT3, TNFAIP3, TNFRSF11A, TNFRSF14, TP63, TRAF5, TSHR, ZNF217
Column: oncotarget-09-26417-s002.docx-0-Exons_6
Caption: > 3 million unique on-target pairs for RNA (265 genes) on the F1H platform (**Supplementary Table 1A**)

Genes (44): BARD1, BCL6, BRCA1, CBFB, CHEK1, CIITA, DDX3X, FANCA, FANCF, FGF10, FGF19, FGFR4, GNA13, GRIN2A, GSK3B, H1-4, H2AC17, IRF8, IRS2, JAK2, KDM6A, MED12, MET, MYC, NCOR2, NFKBIA, NOD1, NT5C2, PAX5, PDGFRA, PTCH1, RAD21, RAF1, RARA, RET, SETD2, SMAD2, SOX10, TENT5C, TOP1, TYK2, U2AF2, XPO1, ZNF703
Column: oncotarget-09-26417-s002.docx-0-Exons_7
Caption: > 3 million unique on-target pairs for RNA (265 genes) on the F1H platform (**Supplementary Table 1A**)

Genes (47): CCN6, CCND2, CCT6B, CD36, CDK4, CDK8, CDKN2C, CRLF2, CSF1R, CTCF, CUX1, DNM2, DOT1L, EGFR, EPHA5, ERBB2, ESR1, FANCG, FBXO11, FBXW7, FHIT, FLT3, FOXP1, H1-2, H2AC11, H2BC17, HRAS, IDH1, IKZF1, INPP5D, MSH6, MUTYH, NCSTN, P2RY8, PCLO, PDGFRB, PDK1, PIK3CA, PIK3CG, PTPRO, ROS1, RUNX1, SMC3, SMO, TMPRSS2, TRG, WDR90
Column: oncotarget-09-26417-s002.docx-0-Exons_8
Caption: > 3 million unique on-target pairs for RNA (265 genes) on the F1H platform (**Supplementary Table 1A**)

Paper: PMC5995178
